Paper: PMC11880581
Source: Rummagene, which extracts columns of genes from supplementary tables. Genes are given as human symbols even where the study used another organism, and not in the table's order.

Column: main.nxml-Table_II-Gene_name
Genes (135): IDH3A YWHAQ HSPE1 PRDX2 PCBP2 RPL30 SPTBN1 RPLP2 PEPD RPL7A CST6 TREX2 LY6G6C EIF3L RPL15 HNRNPK NPM1 NPEPL1 HNRNPA3 MAPK1 NAGK ARG1 PHGDH NQO2 SLURP2 DSC2 FGG UBE2N LUM UBA1 PHB1 CLTC RPL22 CCT3 YOD1 DPP7 GGH TOLLIP LGALS3BP RANBP1 IGF2BP1 DCXR ANXA6 MACROH2A1 ALDH9A1 VPS35 RPL7 CKB BANF1 EEF1G CSRP1 CAPN1 PEBP1 H2AZ1 LGALSL BKGD ACTN4 CAND1 TGM3 HPRT1 PSAPL1 P4HB LAMP2 GTF2I CASP14 ZG16B DSC1 SGSH SLC25A5 DSG1 PSMB3 SIRT2 ABCE1 ECM1 KPLCE GGCT CAT IL36G KPRP MLF2 ATP1A1 PDIA3 RPL18 PDIA6 CPE PTMA PFN1 GSS TGM5 TLN1 CALR APOB FKBP4 HNRNPC SRSF7 TGM1 USP5 SYN1 SND1 RPS10 SUCLA2 TCP1 HSPA8 APOH NUCLEOLIN ARPC5L EIF6 DSTN ALOXE3 WFDC12 ANXA2 JUP PKP1 S100P ITIH1 RPS28 CTTN SERPINB12 GLOD4 GLRX ATP6V1A PTBP1 LYPLA1 RAN HSP90AB1 HSP90B1 PPIA PRDX6 WDR77 TUFM RPS7 DSC3 RPS16 YWHAG FBL
